Paper: PMC11274790
Source: Rummagene, which extracts columns of genes from supplementary tables. Genes are given as human symbols even where the study used another organism, and not in the table's order.

Column: biomolecules-14-00737.nxml-Table_1-Gene
Genes (7): IL1B, TNF, CD36, ARG1, PPARG, GAPDH, MRC1
